Paper: PMC12075701
Source: Rummagene, which extracts columns of genes from supplementary tables. Genes are given as human symbols even where the study used another organism, and not in the table's order.

Column: 41467_2025_59796_MOESM1_ESM.pdf-9-Gene_Names
Genes (37): BCOR, CALR, DCLK1, ATR, ASXL1, AXL, DNMT3A, BRCA2, FLT3, BRCA1, DNAJC21, BCORL1, ANKRD26, CCND2, CBL, ABCG2, CSF3R, CTC1, ETV6, ABL1, ATM, DIS3, BRAF, CEBPA, FBXW7, DCK, ABCB1, CDKN2A, EZH2, BRD4, ALAS2, DDX41, DKC1, CDA, ERCC6L2, CSF1R, DAXX

Column: 41467_2025_59796_MOESM1_ESM.pdf-9-Unnamed_0
Genes (37): PRKD3, JAK3, IKZF1, PIK3CG, GATA2, IDH2, NRAS, GATA3, IDH1, PDGFRA, NOTCH1, MYD88, GNB1, MYSM1, GNAS, PRF1, MED12, MPL, PHF6, PIK3CD, JAK1, KMT2A, PRKCB, KRAS, KIT, KDM6A, PARN, JAK2, NPM1, PPM1D, GATA1, MECOM, IL7R, LIG4, HRAS, H1-4, PLCG2

Column: 41467_2025_59796_MOESM1_ESM.pdf-9-Unnamed_1
Genes (36): PTPN11, SF3B1, SYK, STIM1, SAMHD1, WAC, RUNX1, TP53, RAF1, SAMD9L, RPL5, SMC3, U2AF1, STAG2, SRP72, TET2, TERT, SETBP1, WT1, SF1, PTEN, SAMD9, RPL35A, SRSF2, RAD21, TYK2, SMC1A, RTEL1, ZRSR2, SBDS, PTPRT, SF3A1, U2AF2, TINF2, RPL11, SMARCA2
